Paper: PMC11866059
Source: Rummagene, which extracts columns of genes from supplementary tables. Genes are given as human symbols even where the study used another organism, and not in the table's order.

Column: Table1.xlsx-Sheet2-Supplementary_Table_1_The_list_of_the_coagulation-associated_genes
Genes (534): CFB, SEMG1, GDA, CFHR3, RAP1A, SH2B1, PDGFRA, HPSE, LMAN1, GNG2, ROCK1, RCOR1, CR1, ROCK2, RHOA, DGKH, AKAP10, STXBP3, PIK3R2, PPP1CC, F5, P2RX7, PLCB2, MMP1, COL1A1, CD46, HTRA1, CD40, PLA2G4C, RAD51B, C1QA, SRC, RAB5A, PRKCI, C3AR1, MAPK12, H3-3B, EDN1, S100A13, MMP3, DUSP14, RAP1B, TEC, LRP1, C2, PPP1R12A, RAPGEF3, F8, IFNA6, EPHB2, IFNA7, CFH, ITGAX, TSPAN32, H3C8, DOCK8, GNG12, FBN1, KDM1A, HPN, PREP, FGA, ORAI1, CTSB, DOCK1, OLR1, FERMT3, CAPZA1, THBS1, MYL12A, ARRB2, DGKG, PDGFB, PF4, PLCB4, MMRN1, DGKA, CTSH, KNG1, C9, F13B, MYLK4, AKT1, HDAC2, CTSE, ENPP4, MBL2, ITIH1, C5, H3C15, ADCY5, SERPINB2, TBXA2R, EHD1, RAD51C, FYN, DGKZ, GGCX, MICAL1, C1QB, C4BPA, APOE, F11R, C1QBP, CD177, ARHGAP35, ENTPD1, CYP4F2, ARHGEF12, FCGR2A, CDC42, IFNA1, RABIF, DUSP6, PRKCG, PRKG1, ITGB1, PTGS1, HBG2, PDGFA, PRKCD, C7, GNB2, CTSK, HRG, P2RX2, WDR1, MMP2, CEACAM1, ADORA2A, GP6, KLK8, NFE2L2, C4A, GNAI1, RAC1, H3C11, PDPK1, ACTG1, PLA2G4B, CD9, ACOX2, H3C14, PLG, PEF1, TREML1, RASGRP2, RAB27A, CARMIL1, WNT3A, H3C2, ADCY9, ANXA5, COMP, PRSS56, ANO6, AKT2, GAS6, SAA1, ZFPM2, PPP1CB, SH2B2, HNF4A, S100A1, PLCB3, MAPK13, CLU, STIM1, CASP9, SEMG2, GUCY1A2, SH2B3, ITGAM, RAF1, LNPK, TF, HSPB1, GATA6, PRKACB, PRKCE, ADRA2C, H3C12, SELP, BLOC1S4, DMTN, ISCU, BLOC1S3, SERPING1, C8G, PRSS23, HGFAC, SERPINE2, CAPZA2, GATA3, MAPK3, MAPK14, DGKQ, RAP2B, DCT, HPS6, P2RX3, F2RL1, DOCK6, MMP8, SLC7A11, VSIG4, SYK, AK3, TMPRSS6, BDKRB2, ILK, GP5, ALOX12, RGN, LCP2, VAMP8, TRPC7, ZFPM1, SPARC, PLCB1, DTNBP1, C4BPB, JMJD7-PLA2G4B, TXK, A2M, IFNA17, APOC1, ADAMTS13, MPIG6B, IFNA5, FURIN, ITPR3, PTGIR, IFNA13, SCUBE1, IFNA16, SERPINA5, ITGA2B, NOS3, AKAP1, CFI, PLCG2, ITGB2, NFE2, TRPC3, ADCY7, FIBP, ANXA8, C8A, ADRA2A, SERPINE1, PIK3R5, MYLK2, PPP1CA, PLAUR, H3C7, MMP15, PRKCB, C5AR1, CAPN2, C1QTNF1, MAFG, F2RL2, PRKACA, ADCY3, ARRB1, MYLK3, ADCY1, PROZ, MASP1, MMP11, PRKCZ, GNA15, VCL, MPL, GNAS, P2RY1, HBD, PLA2G4F, F13A1, EHD2, THBD, TLR4, IL6, MMP10, SIRT2, CLIC1, GNAI2, PLA2G4D, ANG, PLA2G4A, GP1BA, VASP, SNAP23, KLF7, GUCY1B1, GNA12, IRF1, PROC, BDKRB1, C1QC, LGMN, C3, C1R, MAFK, PEAR1, F7, PRKACG, HBG1, ADAMTS18, MAPK1, CTSV, BLK, C4B, FAP, P2RY12, IFNA14, UBASH3B, MAPK11, PRCP, CD34, VAV1, WAS, PHF21A, GUCY1A1, MMP7, CFHR2, FGB, SERPINA10, MST1, PRKCA, PLEK, STXBP1, GATA5, PRKAR1A, JMJD1C, CD36, IFNA8, SERPIND1, ADTRP, ARF4, CD40LG, PPIA, AKT3, FGG, PIK3R6, SERPINC1, MYLK, CYP4F11, SERPINF2, MMP9, ITPK1, PDPN, DGKK, METAP1, AP3B1, PAFAH2, CFHR5, F11, ADCY4, TRPC6, GATA4, PIK3CD, COL3A1, PROS1, F2, CBX5, PIK3CG, C6, HPS4, PRDX2, PLA2G4E, H3C10, PIK3CB, CPB2, MASP2, CSRP1, YWHAZ, PRKAR2A, PABPC4, DPP4, LEFTY2, PLAU, IFNA10, ADCY6, APBB1IP, GNA13, FOXA2, CRIP2, HBE1, IFNB1, CR2, CFHR1, PRKAR2B, CFD, APOA1, PLSCR1, GNAQ, KRT1, VTN, TYRO3, VAV3, ARHGEF1, ADRA2B, MSRB2, H3C1, ITPR2, ACTB, MERTK, H3-3A, C1GALT1C1, HPS5, ITGB3, LAMP2, LYN, GP9, JAK2, FLNA, MEP1A, SLC4A1, HDAC1, GNB1, MAFF, TLN1, MFN2, ITPR1, DGKD, TFPI2, CAPZB, CTSO, IFNA4, GNA11, TLN2, C1S, DGKE, SRF, PLAT, PF4V1, CLEC1B, GNAI3, SERPINA1, PIK3R1, TFPI, H3C3, FCER1G, PTPN11, BMP1, MYL12B, DGKB, PRTN3, PRKCH, F9, MYL9, VAV2, FN1, IFNA21, FBLN1, CPN1, F2RL3, ADAM9, PECAM1, TSPAN8, CR1L, EHD3, BTK, P2RX6, MYH9, GATA2, IRF2, IFNA2, PRKCQ, F10, PIK3CA, GSN, H3C13, PIK3R3, DOCK11, GP1BB, GNA14, HMG20B, FZD6, P2RX5, H3C4, HS3ST5, GATA1, CD59, LTA4H, USF1, ENTPD2, PSEN1, APOH, COL1A2, C8B, HMGCS2, LCK, AXL, TBXAS1, MMP14, CELA2A, TIMP3, VPS45, CAV1, SHH, PROCR, APOC3, PRKG2, RBSN, DGKI, HBB, USP11, P2RX1, CD55, APOC2, F2R, PTPN6, DOCK9, VKORC1, F12, ST3GAL4, CAPN5, ITGA2, P2RX4, CPQ, VWF, CFHR4, PRKAR1B, KLKB1, ADCY8, F3, ANXA1, TIMP1, ADCY2, H3C6, RASGRP1

Column: Table2.xlsx-Sheet1-Supplementary_Table_2_The_genes_in_the_brown_and_blue_modules
Genes (781): JPH2, FKBP6, DOCK2, CFAP74, NXPH3, ADAM19, RXFP3, GPR183, ACAP1, SYCP1, IL32, MOS, PRF1, EPB41L2, SCRG1, ARHGEF38, NOS1, FGF4, MAP4K1, NOCT, P2RX5, EPHA5, IRF4, TNFRSF9, PITX3, PRCP, CXCL13, UBQLN3, CCR2, EBI3, CCDC177, KANSL3, RTP4, NKG7, VWA7, CCRL2, CMKLR1, S1PR5, IL9R, CLEC10A, PLA2G7, SMCP, LBX1, NCOR2, EDAR, COL11A2, CXCL10, KCNB2, GZMH, ZNF280A, HCRT, APOBEC3C, DYRK1A, AXL, NPY5R, APOC1, PAPPA2, VAV1, TAP1, CPNE7, CPVL, KCNA1, CD86, CD8A, CCR7, CAMKV, LAG3, KLF1, HOXD12, SIX6, TBX10, IL1RAPL2, EVI2B, CNR2, PGLYRP4, PCDHGB5, FCGR2A, MPP1, OR2C1, TBX6, CD2, PTAFR, CCDC40, MLN, TNXB, SLC26A1, CHST11, GIMAP4, AHSP, UBE2L6, FGR, IL7R, INPP5D, CCL8, GYPB, CCR9, CYP2A7, CD1D, HLA-G, ARHGEF6, ZNF197, NPAP1, MFSD1, CYTH4, HCLS1, PSTPIP1, MYO7B, TAF1, LILRB3, WIPF1, GPSM3, MAN2B1, ADTRP, TAS2R16, IDO1, OR2H2, APOL3, PDE1C, ZNF236, ADAM21, SIRPA, GDPD2, CAPG, TRAF3IP3, LCP1, KCNAB2, CFHR5, SASH3, KLRD1, CD69, CCL19, MRC1, IL21, CLEC5A, ACSL6, PCDH11X, PRODH2, RGS19, ALAS2, SHOX, MAB21L2, PCDHGA1, CTLA4, OR2F2, GZMA, APOL6, ITGAM, GJB4, TEX28, BTN1A1, DOCK10, RAP2B, ITGAX, TMPRSS5, CHRNB3, MS4A6A, MATK, ADA2, SIT1, NPFFR1, AMHR2, RASSF4, STAB1, NPL, KCNJ14, LILRB1, PTPN7, ARHGAP25, CCL23, LCP2, MSR1, PRDM8, FOXN1, TAS2R9, GPR65, FLI1, PDE4B, H4C4, TGFBI, LY96, KMO, LAIR1, HRH4, GPR37L1, ABCG4, MICAL1, HAO2, CD84, SPINT3, ADAMDEC1, FCGR2B, MYO5A, F13A1, SIGLEC9, TREM2, IL22, CTSB, SOX1, FPR1, GPR18, KRT2, CD53, ACVR2B, NEUROD4, PDCD1LG2, ZYX, NKX3-1, CDH20, SPAM1, SH2B3, CACNA1F, SOX15, SYT13, PRLH, TRIM10, IRF9, AP1S2, TM6SF1, PIK3CG, SELPLG, SNTG1, HLA-DPA1, NCF4, CA7, PIK3CD, CYP2U1, SIRPG, CATSPERZ, IFNA14, CSTA, SPTBN5, EVL, CTRC, NCAN, OR7A5, WSCD2, SAMSN1, TNR, IRF1, ATF7, CETN1, GNAZ, CTXND1, APOE, C1QA, COL9A1, IKZF4, OPN1SW, STK10, OLR1, CCL4, SLIT1, OR3A1, SLN, TNFSF18, INSRR, RNASE6, PTK2B, BTN3A1, PCDHB1, LAT, TAS2R8, TNFRSF1B, RAB30, GPR171, BCL2A1, CACNG3, APOBEC3G, DPEP2, CYTIP, BMP10, PIWIL2, CD7, SULT2A1, ACTL7A, SYN2, CCDC69, CSRP3, SLAMF1, SELL, ADAMTS12, LST1, FCER1G, TMPRSS11D, TNFAIP8, CD14, TRPM3, CYLC2, CD3G, CXCL11, ELOVL5, IL2RA, CSH1, PDE11A, APOL5, PTCRA, TMEM40, RAC2, HUNK, NR1H3, CHST4, MMP27, OLIG2, C5AR1, SLC11A1, FPR3, GTPBP1, AOAH, PIK3R5, OR1D2, FMNL1, IKZF1, MAU2, EVI5, ADAM11, DRD5, SEC14L5, KCNA10, FOXL1, CD37, CCL18, SNX10, FGL2, GBP2, CCKBR, RASGRP3, SH2D3C, HLA-DOB, CYP2A6, LHX3, BTN2A2, GZMK, SH3BGRL3, TLR4, OR2B2, OR3A2, PSMB8, TEX15, CLEC7A, KLRB1, ARRB2, KCNJ3, DNAH2, OR1A1, GLYAT, FXYD5, NELL2, GFI1, HLA-DMB, VNN2, MLANA, SEMA6A, ITGB2, CD83, TRPV5, SSTR3, FCGR2C, PYCARD, SCN10A, IL15RA, DIPK2B, LY86, PTGS1, IFNA5, SLC45A2, HECW1, ITK, RC3H1, CLEC4A, IL16, MTSS1, GABRR2, GIMAP6, GZMB, NEUROD2, CD52, TTPA, GDF9, GPNMB, GH1, DMC1, RBMXL2, GHSR, LSP1, BTK, CLEC2B, SLC9A3, STAT1, LILRB2, SLC13A4, SIGLEC6, SH2D1A, CD163, DOT1L, AGAP2, ZFHX2, LHX5, HBQ1, LGALS2, LGALS14, SEMA4D, LMX1B, FICD, BIN2, HPCAL4, SEZ6L, RPS14, CASP10, ZAP70, OR12D2, GRM6, CCL1, IRF8, NCF2, PCDHA2, PLA2G2F, KIF5A, LY6G6C, CYP11B1, ENTPD1, CRACDL, CST7, HIPK2, FYB1, KIR2DS1, SERPINB9, GSG1, HCK, OR10C1, SLC31A2, TBXA2R, SULT1B1, TRAT1, MPP2, KRT38, PLEK, FCGR3B, ACP5, RPGRIP1, VIM, TCTN2, LIPE, LGALS9, SLC15A3, SIKE1, CRYBB1, IL1B, CLEC4M, TNFSF13, MBD2, GPR27, TNFAIP2, FLT3LG, KCNS1, MS4A1, TAGLN3, PPY, TUB, CARD8, LILRA6, RTN1, CABP5, LAT2, FCN2, MAFB, TIAM2, DENND6B, IGSF6, RHOH, SLC2A6, IL10RA, NRL, CXCR4, LAP3, ACAN, MRTFA, AIF1, IGFLR1, SH2D2A, SIGLEC1, NCF1, CD44, RASSF2, BMP8B, GLIPR1, SLC7A7, ATP6V1B2, DEFA4, P2RY4, SPOCK2, IFI35, IFNA4, CD247, RASGRP1, GLRA1, DENND1C, HTR4, CD72, LILRB4, CA1, CSF2RA, NEURL1, STX11, CCL2, SYK, CRTAM, GABRR1, TMPRSS15, PGK2, LILRA5, PSMB10, SH3GL3, SAMHD1, NHLH2, GYPC, TAS2R4, MPP3, IL21R, VGF, PDPR, ITGB7, DLX4, PACC1, C1orf54, MED31, CYBB, CSF2RB, AMPD3, MMP16, CARD10, NOD2, DLGAP2, UBQLN4, TNFAIP3, SLC6A12, ZBTB7A, IFI16, LIPA, ALOX5AP, MAF, PDCD1, NXPE4, C1QL1, FASLG, HAP1, HSF2BP, LTB, PLAAT4, HLA-DPB1, OR10H3, CYP27A1, SLAMF8, TLR2, CRYBB3, CTAGE1, HLA-DMA, RUNX3, OR7C2, SNTB2, ART1, CCR1, SLC66A1, IL15, TIAM1, SLC24A2, LYZ, RUBCNL, NTRK3, TP53TG5, KLK1, SPX, IRAG2, PRDM5, IFNA7, ULBP1, GUCA1A, IRF5, SLC1A3, CXCR6, BCL11B, CER1, CD74, SLC28A3, ELSPBP1, ITGAL, KRT33A, LPXN, GAL3ST4, PTPRCAP, P2RY13, IFNA16, DSE, PIP4K2A, ALS2CL, PTPRJ, ADAMTS7, P2RY10, RUNX2, KRT1, MARCO, SLC6A13, PSG6, LMO2, CORO1A, EMP3, TGFB1, CALHM2, CPNE6, CCR5, GALNT8, TNS3, TNNI1, TSKS, ST8SIA2, PLEKHO1, P2RX2, FYN, SLC22A14, CTSS, CD96, WARS1, ZNF507, SLC17A1, NCR2, TLR7, TLR1, PPP1R16B, CD40, CCL13, HLA-DRA, PTPRC, AFF1, MUSK, H3C6, CHRNA6, CYP4A11, TSHB, ZKSCAN8, DCX, BCL2, FCN1, RNASE2, PILRA, RASGRP2, HLA-F, GP1BA, TRPV2, DOK2, GPATCH4, SERPING1, RANBP1, RNF130, SLA, ARHGDIB, LDHAL6B, C3AR1, LAPTM5, NTN1, CEND1, TAS2R1, NPY2R, CPA2, MYO15A, FOLR2, PRKCB, WAS, PLA2G4C, PECAM1, SLCO2B1, FRAS1, VSIG4, ALOX5, ADORA3, GNLY, ENPP2, PSMB9, IFNG, LIMD2, EVI2A, COTL1, CD4, AQP9, ACRV1, TP63, TCP11, MYO1F, TUBB4A, EPX, TMEM140, NCKAP1L, THEMIS2, CHIT1, IL2RG, TYROBP, ADGRE2, TFEC, SPI1, ITPK1, CXCL9, ZER1, REG1B, ICOS, CCNK, TLR8, MMP9, TCP10L, NAA11, GRIN2B, EPB42, CD209, CD3E, SRGN, PPP1R2C, LILRA2, CSN2, ITM2A, ANXA6, CD48, SLC6A7, AIPL1, PLA2G2D, ARID5A, MCUB, HSD11B1, IFFO1, CD180, TSNAXIP1, CCL21, NR2E3, TCN2, MNDA, GAST, FCMR, GBP1, FSHR, CDKL5, TBXAS1, ADRA2B, C1orf105, RRH, MS4A4A, UBASH3A, YME1L1, POU4F2, MOBP, PRR14L, HK3, HLA-B, LHFPL2, GPR52, PCDHGA9, STAT4, PROZ, PRKG2, GMFG, PCSK6, MAP3K10, RBM26, LRTM1, TSSK1B, PVRIG, CSF1R, BTN3A3, CD33, RPS6KA6, KCNMB2, LCK, C1QB, CASQ1, CCL5, FNBP1, NTNG1, GPR132, KCNIP1, PTGER4, BTN3A2, RFPL3, CD3D, GPR31, PSG9, CTRL

Column: Table3.xlsx-Sheet1-Supplementary_Table_3_The_TAM-associated_genes; Table3.xlsx-Sheet1-Unnamed_7
Genes (1793): TNFAIP2, CCR7, PLEKHB2, RPL19, DDIT4, RPS5, ACER3, PGD, TMEM176A, SSR1, COX8A, ARHGAP45, H3-3B, HINT1, AQP1, MYC, CYBA, SUMO3, CCDC88A, GBA1, NTHL1, ATP1B1, ARPC5L, M6PR, ACTR2, CSF1R, HCAR3, ZFAND5, PMAIP1, DUSP2, TNIP1, CD6, HCAR2, EEF2, PTP4A3, GNB1, PDAP1, BEX4, PRSS22, CEMIP2, F13A1, CD3E, PHLDA2, C6orf62, LY6D, CYRIA, TM6SF1, CD96, KCNMA1, NDUFB5, SUN2, ATP6AP1, RPL24, CLDND1, CNN3, CD7, RPL7, DBI, RABAC1, CAPNS1, HBEGF, IGFBP2, TPD52, MSI2, IRF9, CLIC6, RPL11, RTN3, ERRFI1, HNRNPK, TSC22D1, ATG3, GNB5, DOK2, PLEKHO2, CD69, SON, PIK3R1, PLXND1, GLIPR2, CD79B, MX1, TPM3, PRSS23, MYL9, UBE2H, SYF2, SMCO4, COMMD9, CCL13, SCARB2, RHOH, SPARC, ANPEP, FBXO32, ALOX5, RNF130, CCR1, SLC5A3, RCN1, MPEG1, RPL39, TPM1, YWHAH, EMB, CXCL17, SLC43A2, UQCRC1, SPCS3, SLC16A10, MARCKSL1, SCO2, KMT2A, NPTN, CD24, TRPV2, TIMM17B, RNASET2, RAB31, CYBB, PLXNC1, SDC1, CD79A, ATP6V0E1, RAMP1, ERG28, NENF, BLVRA, SNRPN, ARL6IP1, TALDO1, TPR, LGMN, FNBP4, TUBA4A, EEF1D, C1QB, REEP5, RCN2, OAS1, RPL37, RPS7, MGAT4A, ATP6V0D2, CSTB, EIF3E, TGOLN2, GADD45A, METRNL, RAB27A, NRP2, COLEC12, TNS3, FUOM, ATP6V1B2, SLCO2B1, ANXA2, HLA-DPA1, ARPC3, NDFIP2, GAA, ITGA3, CALM1, FGR, SYTL3, SET, PIK3IP1, NDUFB2, LPCAT2, CLEC5A, LSM7, TAGLN, APOBEC3G, NR2F2, TMED10, TWF2, RPS9, HLA-DRB1, SMC4, CAPN2, SUB1, ATP5PD, CD33, S100A11, RNF19A, IGFBP3, C1QC, VPS51, SLC22A31, LMO3, IFI27L2, CNN2, CHST12, CD3G, UPP1, NICOL1, AP1S2, CRTAP, ERBB3, RPS4X, ALDH2, JPT1, MYDGF, CCL18, PPM1G, MT1E, PPIF, RIC3, SPNS1, DUSP1, NDUFB1, MFSD1, ID1, CYP27A1, GBP1, CCL4, ATP6V1H, SLC7A7, RETN, TREM2, IGF2R, RHOD, C16orf89, CPM, ADAMTSL4, AQP3, PPP1R14B, LMNA, SLC34A2, ATRX, ZNF706, ITM2C, RHOA, C1R, DEFB1, HLA-DMA, NAGA, RAB32, MXD1, GZMA, TXN, VAMP5, COLGALT1, RPL18A, GZMM, ZFAND1, SPINT1, NSMCE3, DDX6, CALM3, PAFAH1B3, CLIC4, ISG15, SCCPDH, TSPAN5, PRRC2C, NAIP, PNN, ITGAX, RAB27B, IQGAP2, EBPL, GPR34, RPS17, SKAP1, TNFRSF12A, ACP2, PDCD4, AKIRIN1, SGK1, KCTD12, ACAP1, GLRX, SORT1, CD81, UBE2F, FOLR1, TSPYL2, RASSF7, MYO5A, TTC39C, ZFP36, VEGFB, SYNE1, TMEM98, ARGLU1, LDHB, PRR15L, TFPI, TDP2, PLP2, HMGB1, CCDC69, NHP2, CD40, STK4, SCGB1A1, DPP7, IER5, HLA-DQB1, HSP90AA1, KIAA0930, SIRAL2, TIMP1, CCN1, LAPTM4B, PLAUR, AUTS2, PMP22, RPS23, RPL27A, PTPN22, RALGAPA1, OCIAD2, IMPDH2, CAPS, CTSC, BAX, IFNGR1, FHL2, RGS16, RPL5, RNF13, CD58, RPL23, CD44, FGD4, GSN, NPC2, CSF2RA, SVIP, NANS, GNAI2, SKAP2, LPCAT1, RBP4, GADD45G, CLTC, RRAGD, AP2S1, CFD, RNF145, FNBP1, TNFSF12, RRAS2, LAMTOR2, CST7, NR1H3, CLK1, ETS1, SFTPA1, ADD3, HSPA1A, NRP1, MACROH2A1, ORMDL3, SLC29A3, KMO, MAFB, RTN4, GABPB1, HNRNPA2B1, LIPA, P4HA1, NDUFAF8, ECE1, ARL8B, PABPC4, PLSCR1, MT-ND5, ITM2A, TOB1, HS3ST2, RBM39, GIPC1, SOAT1, CXCL3, CD63, TFRC, SLC29A1, CRACR2B, HMOX1, SLC25A19, PYCARD, GPCPD1, HMGN1, FGL2, NAMPT, CRABP2, SMAD3, CCL8, NUDT4, MRC1, NAP1L1, RPL14, ZYX, JUP, CFAP20, JUN, NQO2, DOK3, NHERF1, NAA20, LAMTOR4, DOCK2, SLC25A24, MPHOSPH8, TCIM, XAF1, STX12, TUBA1B, PFKL, RNH1, STXBP2, TCF7, ARPC1B, RPL36, FDX1, TMA7, ATF4, SFN, TSPAN4, C1orf162, EIF3L, NTAN1, PTTG1, PAXX, CTSE, PSIP1, DSP, CCL3L3, C3AR1, CWC25, TSPAN1, CEBPB, BDP1, SARAF, MITF, CLDN3, MSR1, TNNI2, RPS15, CLU, FTH1, PTPN12, TRIR, ACTR3, FAM107B, HNRNPA1, LY86, CD3D, DLC1, RPL10, AGRN, BRD2, FN1, LY96, MFSD12, KRT8, UXT, ADGRG1, CDK2AP2, CD8A, RPL32, TAF1D, PMF1, ZNF791, NFATC3, SIRPA, ATP6V1A, SLC40A1, FMNL2, CRB3, MMP9, FPR3, CALD1, CXCL2, DUSP4, MMP14, RPL13, RPLP0, UGDH, MCOLN1, COMTD1, ODC1, VMA21, ARPC5, APOC1, HLA-DMB, SAMHD1, IER3, SLC49A3, CCL20, S100A9, CPEB4, CHMP5, CSTA, GAMT, TCEA3, ITGB2, DPH3, FCGR2A, EPCAM, NCOA4, BMP2K, PTMA, SDCBP, ASGR1, GPR183, DYNC2I2, UBXN1, AZI2, C12orf57, LAPTM5, TPSB2, RPL23A, AGRP, ANXA5, BIRC3, EFHD2, HSPG2, SPOCK2, SOCS1, NEDD9, SMPDL3A, EEF1A1, SRSF6, RBPMS, RNPEP, HACD4, BLOC1S2, NUCB1, PTPN4, VWA5A, SLC7A8, TUBA1A, RBM38, ADGRF5, EFNA1, RASSF5, MYO9B, RAP1A, VTI1B, PEA15, TGM2, HNRNPDL, PRDX5, TUBB, DRAM2, GCA, H2AC6, IKZF3, KCNAB2, ATP6AP2, ZBTB20, ADIRF, GRN, AKR1B1, BUD23, ERP44, LRBA, CAT, FCGR2B, ATXN7, BTF3, RUNX1, HEXA, PABPC1, ARRDC4, MFGE8, PLS3, RHOC, DDAH2, LAIR1, VPS37B, NUP214, IFITM2, CD9, RPL36A, VASP, TC2N, CD48, PKP3, VSTM2L, CMPK1, IL3RA, ARHGAP9, CTSA, CORO1A, IK, NOP58, GRINA, MAST4, METTL9, LAT2, BST1, LIMCH1, SH3KBP1, MT-CO1, PDZK1IP1, RPS4Y1, TFPT, H4C3, RPL15, OPTN, HLA-DPB1, HEXIM1, TMEM107, EPC1, MKNK2, HMGB2, HLA-DRA, LST1, PBX1, PRDX1, LDLRAD4, SLC38A1, MOB4, MERTK, RPL35, DSE, KLHDC8B, CCDC12, APOBR, SF3B2, RPS11, SCPEP1, IFI35, FUCA2, PRDX2, S100A10, KRR1, G3BP2, SRRM1, RNF149, LAT, MTPN, IFT57, CMTM6, SRSF7, SNX3, RPS6, SCARB1, CCNL2, LRRC25, MANBA, CCDC57, G0S2, FKBP11, LLGL2, LSR, LIMD2, RB1, PIGR, HLA-DQA2, EIF1, STX4, RASGRP3, RPS8, IP6K2, DHCR24, UBC, PICALM, STEAP4, ANAPC5, SPINT2, LTB, BCAS4, STX11, ADPGK, FBP1, EHD1, CCL2, FCHO2, TSC22D3, ELL2, ST3GAL6, PRKX, HSBP1, MT-CYB, IFIT2, SFTPB, ATF5, OCLN, SDSL, NCEH1, VAMP8, SNX6, RENBP, CLDN4, RPL31, UCP2, HOOK2, BIN1, CAP1, RPL28, CD300A, LGALS1, FABP5, RPN2, CCL5, AGR2, RNASE2, HAVCR2, GZMH, ATP6V1D, LPAR6, RASGRP1, DDX5, OST4, BASP1, CCNI, RNF135, TMEM219, TYMP, PDE4C, LGALS3BP, UBE2E2, TTC19, RSL24D1, ELF1, S100A4, HSPA1B, LCK, OSTM1, VAMP3, SAMD9L, RGS19, RRAD, TMSB4X, TLR2, MICOS10, JCHAIN, C4BPA, FAM20C, HNRNPF, PTAFR, HPGD, TMEM167A, CCNH, UBE2S, LPXN, F3, SLC11A1, PFN1, PRAF2, SERPINA1, FCMR, SNX2, SIT1, RUNX3, EZR, HEBP2, RCAN3, LSM6, SOD3, IL13RA1, LILRB3, AP1B1, PEPD, DCBLD2, FCER1G, RPS27, PLIN3, SMIM30, SRSF2, HNRNPA0, TBCC, HPGDS, CXCR3, CES1, S100A16, LAMTOR1, EID1, SYNGR2, GZMK, EFEMP1, WARS1, CAPZA2, LTBP4, ZEB2, ATP5F1E, CAV2, BNIP3L, RPL17, GTF3C6, OAS2, CDC42EP3, DECR1, SLC25A6, AKNA, DHRS3, LIMS1, MOB3B, FLVCR2, RBMX, ACTN1, ACSL1, RIN2, H2AJ, B3GNT5, ELF3, TNRC6B, CREG1, CLIC3, OTUD1, CCT3, MUC4, PTMS, C3, PDE4DIP, WDR33, PRSS8, TMIGD3, RGS10, RPL22, FYN, BIN2, MAP1B, SBDS, DNAJC5B, EGR2, TTYH3, NOP53, CNPY3, IFI30, TRIM2, CD320, CAPZA1, CSF2RB, SDHD, MEAF6, AREG, ABCG1, TNFRSF18, ATG2A, LAMP2, EPB41L3, BTG3, CD2, EPSTI1, TIGIT, ZNF385A, SFTPA2, UBE2D1, CCL3, TSC22D4, PHACTR1, ALDOA, CD55, SOD2, IDI1, ERBB2, SMAGP, GPX4, MZT2A, PSMB9, EGR1, CDKN1B, MESP1, NCOA7, SERF2, EPS8, CREM, ITPR2, EEIG1, GDI2, ANXA6, TGFBR1, AMDHD2, TMEM14A, TSPO, RAC2, RPL3, COQ2, CORO1C, EI24, EHBP1L1, SLC31A1, TCEA1, OTOA, C19orf33, ICAM3, TNFRSF1A, ELOVL5, LRATD2, PARP1, SSR2, PPT1, GCHFR, CCNG1, CMTM8, RPS27A, MYL6, CALHM6, LHFPL2, DAB2, RPL35A, STAC3, WDR74, EIF3D, CD302, RPLP1, SACK1A, PDLIM7, RPS21, SCIMP, LRP1, TNFSF13B, LPIN1, RSL1D1, GNG5, NFKB2, SCNN1A, ZNF331, SH3BGRL3, GPRC5A, SUCNR1, PTPRF, CPNE1, SELPLG, EMP2, CTTN, ARAP1, LCP1, SPSB3, NME4, CFL1, TNF, DRAM1, STARD10, SELENOK, SELENOM, ZMIZ1, ITM2B, MAL2, HIF1A, FNIP2, MAP1LC3A, CARHSP1, SYNE2, RBX1, BLVRB, MDM4, CTSZ, RPL34, LMO7, SSR3, NCF4, SUSD3, THBD, PDLIM4, ADAM17, EIF4H, DNAJB9, TACSTD2, IDS, DHPS, MRPL33, SLAMF9, LUC7L3, XBP1, CD27, TLR4, EGFL7, RALA, TBC1D10C, NUPR1, SOD1, NBEAL1, PCNP, RASAL3, RPS29, S100P, GFUS, YTHDC1, RPS10, TMEM54, GNS, LYZ, SLC15A3, CAV1, STAB1, APOBEC3C, CTSW, VDAC1, ACP5, H1-2, PLA2G7, RPS20, DUSP5, VIM, SCGB3A1, SLPI, RMDN3, HSD3B7, NOSIP, CNPY2, HLA-F, CTSH, BCL7B, RBM4, PARVG, FAM133B, PDXK, LRPAP1, RAB25, EDF1, PECAM1, RPS16, CXCL8, SPP1, RPL38, TIPE2, SOX4, CEP170, COMT, MAP3K8, KRTCAP3, LPL, KRT19, SH2B3, DNASE2, PSAP, RHOB, GNLY, RPS15A, BAD, TCF7L2, ALAS1, PLXDC2, VAMP2, NPM1, ATP5MF, PHF14, FAM3C, TRIM56, CLEC7A, LITAF, DSTN, LACTB, VSIG4, SFTPD, SCP2, ARID5B, APRT, POLR2J3, FPR1, PDE7A, C1orf116, ATP5F1C, TMSB10, ARID4B, YWHAQ, EIF4A2, SDHB, BCL2A1, OAZ1, IL10RB, PCSK7, FABP4, REL, RPS26, CCND1, MS4A6A, RPL36AL, GNPDA1, TMEM176B, SRSF8, TOMM7, ITGB6, RSF1, ADA2, CCDC186, RSRC2, TCN2, GLUL, KLF6, KRT7, GAL3ST4, GASK1B, VCAN, OSTF1, HLA-DOA, GOLM1, CD180, SIAH2, DPEP2, STAT1, HLA-DRB5, TNFSF10, RNASE1, SDS, TIMP3, CLIC1, CTSL, TMEM51, PRCP, TPP1, ZNF394, RPLP2, RBPJ, KIF22, MRAS, AIF1, ALCAM, ZBTB35, CDH1, ISG20, KRT18, ARL8A, BSG, CDC42SE2, CREBL2, GK, NINJ1, EPS8L2, RPS24, SLC1A3, YBX1, FOLR2, TES, TRAF4, NCKAP1, MED30, TJP1, ALDH1A1, LAMB3, SIGLEC1, GLMP, FBL, PDLIM2, CNDP2, AGO2, BCAS2, IRF1, TRA2A, S100A8, FAM177A1, NEDD4L, TMC5, MMP2, ATP1B3, RPL9, ATP5PB, RHOG, FKBP15, ASH1L, METTL26, MOB1A, CLDN7, SLC2A4RG, RASSF4, UBE2D2, KLF4, PTPRC, RPL27, CD68, PPARG, HK3, ITGAE, PDE4D, IL7R, CLEC2D, IGSF6, METRN, QKI, ATP6V1F, ABT1, RBCK1, PIM3, FNDC3B, GPATCH8, UBB, OSBPL1A, FABP3, STX7, SKP1, RPL7A, CUTA, HNMT, ACOT13, SIGLEC9, TSPAN13, NABP1, CDKN2A, PTPN7, SNRPB, CXCL16, STAT3, ABHD5, TYROBP, LCN2, HSBP1L1, KLF5, YWHAZ, SPI1, IL32, RPS13, GLS, BLOC1S1, SLC25A4, SNRPA1, SFT2D1, CCL23, ME2, HPSE, RSBN1L, CST6, SPPL2A, DMKN, OFD1, SMCHD1, PMEPA1, GNG2, ELOB, CD247, STK17A, RPL18, CCL4L2, DMXL2, ADAM10, CPVL, CD36, PERP, SLC38A6, AQP9, CTBS, FCGRT, RAB42, RNASE6, LRRFIP1, TMED5, TAF7, TERF2IP, CTSS, HSPB1, PPDPF, CYFIP2, ACTB, BLOC1S4, CDC42, SPG21, H1-10, PYGL, RAP2B, FRMD4A, NCF2, SSR4, NKG7, CTSB, TIMM8B, ATP6V1E1, MMP7, RPSA, SUN1, NCOR2, FKBP1A, LCP2, LYN, WIPF2, DAPK1, CHCHD10, COTL1, HNRNPH1, PSME1, CITED2, NHSL3, PARP12, MGST3, ARPC2, ADISSP, AP2M1, SCD, CAPG, NCKAP1L, LSM14A, RPS14, COX7C, COX7B, NKX2-1, EIF4EBP1, SNRPD2, NFKBIA, SYK, RPL10A, NARF, AKAP13, SELENBP1, CPPED1, STK17B, PRR13, NOP10, ZFYVE16, RPS28, SFXN1, PLA2G15, EIF3F, SEC11A, CMC1, APOE, VMO1, CD83, IFI44L, COX5B, TOMM20, MKNK1, FOXP1, SDC3, TFEC, SLFN5, IL10, YIF1B, FUS, SNRNP200, RAB13, PBXIP1, CCRL2, PON2, ARRB2, HK2, RNF144B, HEXB, BBX, IL18, PLEKHO1, ODF2L, CCND3, KYNU, HLA-DQA1, TLE5, TPM4, CYRIB, ATP2C1, WASHC4, ITGAM, RAB1A, ATP5ME, DYNLL1, CHD2, RPS18, ALOX5AP, GPBP1, ACOT7, BCAM, LAP3, SRSF10, S100A2, DDR1, TMEM37, PLAU, MBIP, EPB41L2, MET, KRT10, CD86, RAP2A, FTL, PTP4A1, BHLHE41, SPRED1, TNNC2, CMKLR1, ADAP2, S100A13, OSCAR, HES4, DDX24, NBL1, MPHOSPH6, MZT2B, RPL13A, MAF, RPL30, CST3, PLPP2, ATP6V0B, ABLIM1, SHTN1, AVPI1, PNPLA6, MED10, RIPOR2, SLAMF8, RBM47, PLAAT4, MYO6, CD52, BCKDK, MGAT1, SH3BGRL, SFTA2, RPL8, EIF3G, RNPS1, MPC1, CAMLG, SAFB2, IGFBP4, SNX10, SINHCAF, CCDC88C, TRMT112, MALL, TREM1, RPS12, IDH1, ETS2, THEMIS2, ADM, TKT, YPEL5, GZMB, MARCKS, SFTPC, MPP1, PDCD6IP, ADAMDEC1, PRKCH, NAP1L4, SLFN11, PIK3AP1, MCEMP1, RBM8A, CD300LF, SERINC1, EMP3, COL1A1, HDAC7, ENAH, PSMA7, HAMP, RSU1, PILRA, KLHDC2, IFIT3, NET1, MTUS1, TMEM125, JMJD6, FAU, ATP6V0D1, VKORC1, MLLT6, TIMP2, CCND2, ZFP36L2, P2RX4, EIF4B, SMIM14, MARCO, NQO1, GPNMB, CIAO2A, LILRB2, RICTOR, GPX1, PIM2, COMMD6, C1S, DSG2, NKTR, RPL37A, SYTL1, NPC1, PKM, ZFHX3, ANKRD36C, ABHD12, TCIRG1, IFI6, MRPL14, PPP2R5C, DPYSL2, CARD16, CASP1, PPP1R35, RPS3A, ADORA3, ADAM9, RPS3, SMIM22, MT-ND3, NPL, MS4A7, CYFIP1, SLC31A2, KLRB1, HERPUD1, NXT1, KDM2A, GPD1, SIGLEC7, ASS1, LILRB1, C5AR1, IQGAP1, AOPEP, ANAPC16, MPG, RACK1, NHERF2, SNU13, C9orf78, RORA, PTPRO, USF2, MS4A4A, LGALS9, SNX24, CIRBP, CD74, LILRB4, TXNIP, CEBPA, RAB10, GM2A, WFDC2, C11orf96, CALR, BTG1, POLR2C, RGS1, IFI27, CEACAM6, ATP5MC3, MUC1, TMEM70, PARVB, HSD17B4, PLTP, CD93, SDC2, HDAC1, SDC4, LGALS3, TMBIM1, SLC16A3, EEF1B2, GATM, RAC1, PRDX3, ENPP2, RARRES1, RPL21, ATP5MJ, TESC, UNC93B1, BRI3, RHOQ, PTPMT1, CLTA, UBE2L6, HSD17B14, ATOX1, POMP, SLC7A5, ACE, SNCA, MGP, ABCA1, MAN1A1, EIF4E, ARPC4, OGFRL1, MGST1, FCGR3A, DUSP3, IRF8, RAB5C, CLEC12A, TGFBI, C2, MAGED2, N4BP2L2, RAB7A, SELENOP, CBX6, TUBB6, NELFCD, TUBA1C, LILRB5, PNISR, LEPROT, RNF181, VAT1, TMEM87A, TRAF3IP3, ABI3, MAP1LC3B, IL2RG, FXYD3, AXL, KMT2E, HOPX, RPS25, FOS, ZC3HAV1, SRGN, NACA, GLIPR1, IL1RN, CLEC4A, GUSB, PPA1, APOL4, ICOS, PKIG, NEK6, HCK, C12orf75, APLP2, TSEN54, FBXO2, PLIN2, OSM, RPL41, RASGEF1B, NAPSA, IFI44, CTSD, NME3, CD59, LBH, AGR3, BTG2, PHF1, SERPINH1, NECAP2, RPL12, AP3S1, MYD88, PLBD1, RHOF, STAT4, PCOLCE2, SQOR, LTA4H, OLR1, SIGIRR, IGFBP7, SPTBN1, RPS2, FEZ2, SH3YL1, HSP90B1, FFAR4, SMS, IL6, DNAJC19, CXCL14, IFIT1, NDRG1, MGST2, FCGR1A, SLC43A3, SERPING1, CISD2, AK1, LAMP1, IFITM1, GNB4, NFIB, CAVIN1, EIF3H, NUCLEOLIN, EREG, SLC8A1, RSBN1, PLEK, GEM, TMBIM6, ARHGEF1, RPL4, SELL, JUNB, GPR137B, BST2, SH3GLB1, MBD2, CD14, PHF20, ATP6V1C1, CP, NPDC1, S100A14, FUCA1, SLC35F6, BCAT1, RPS27L, MMD, PAPSS1, CD53, IL27RA, GSTO1, GLCCI1, IFNGR2, EMILIN2, PRF1, PLBD2, PRMT1, PGK1, CXCL10, INHBA, SAT1, C1orf54, FOLR3, HVCN1, IL1B, ACO1, CD4, RSRP1, OPN3, CD84, LYSET, CKS2, POLR2B, APIP, CD163, WEE1, PTPN6, FERMT3, GNA13, OGA, VPS29, CNOT6L, RPL26, CCSER2, FDPS, PPP1R15B, TM4SF1, GRB2, TBXAS1, PCBP1, MMP19, MDK, GDF15, MRPS6, PSME2, TSTD1, PRNP, CANX, SERPINB6, CKB, PLD3, C1QA, SCGB3A2, BCAP31, NASP, PYCR1, RAB11FIP1, SRSF5, FRMD4B, LY6E, ARHGAP18, CAMK1, AKR1A1, GADD45B, RAB20, TENT5C, NR2F6, INPP5D, MNDA, RPS19, MYADM, PAWR, CXCL9, MDH1, GLB1, IL4I1, NAGK, ENG, PGM2L1, CXCR4, CYTIP, OS9, CD164, RBP1, GLA, RPL29, CYB5A, SF1, ABL2, GSTP1, AP2A2, YPEL3, HNRNPH3, ASAH1, GNAQ, RPL6, NSD3, CRIP2, GRAMD1A

Column: Table4.xlsx-Sheet1-Supplementary_Table_4_The_33_genes_from_the_cross-talk_of_the_macrophage_M2-associated_coagulation-associated_and_TAM_marker_genes
Genes (33): VSIG4, ITGB2, LCP2, SH2B3, TBXAS1, CD40, RASGRP1, C5AR1, MMP9, FCER1G, APOC1, SYK, FYN, FCGR2A, SERPING1, CTSB, C1QB, PLEK, C3AR1, RAP2B, OLR1, F13A1, PRCP, APOE, IRF1, AXL, LCK, ARRB2, PECAM1, ITGAM, C1QA, TLR4, ITGAX

Column: Table6.xlsx-Sheet1-Supplementary_Table_6_The_results_of_the_univariate_Cox_regression_analysis
Genes (57): IFIH1, CDC20, KYNU, MFAP4, SPP1, SLC34A2, RASGRP1, CD2, CORO1A, ADH1B, TPSAB1, CD74, ARHGAP25, SPINK5, HSD17B6, TNNT1, MMP12, CYP4B1, HLA-DQB1, HLF, STUM, LY6D, IFT57, SFTPB, HHLA2, CD163, CCL19, CHIT1, CD40LG, SFTPD, PTPN13, SPINK1, RNASE1, EPHA4, IFI16, BANK1, S100A8, FOXM1, CD37, MAP4K1, CAPN3, PLA2G1B, UBE2S, VSIG4, KLK11, S100A9, DDX60, PPARG, FMO5, ACAP1, TPSB2, VNN1, APOH, C1orf116, CXCL11, MUC16, UBE2C
